Paper: PMC11428640
Source: Rummagene, which extracts columns of genes from supplementary tables. Genes are given as human symbols even where the study used another organism, and not in the table's order.

Column: antioxidants-13-01101.nxml-Table_1-Unnamed_0; antioxidants-13-01101.nxml-Table_2-Gene_Name
Genes (21): CAT, GCLC, GCLM, GLRX, GLRX2, GPX1, GPX3, GSR, GSTA4, GSTM1, GSTM2, GSTP1, GSTT1, MGST1, PRDX3, SOD1, SOD2, TXN, TXN2, TXNRD1, TXNRD2
